Paper: PMC7615632 (part 3 of 3)
Source: Rummagene, which extracts columns of genes from supplementary tables. Genes are given as human symbols even where the study used another organism, and not in the table's order.

Column: 44161_2023_295_MOESM5_ESM.xlsx-filtered_markers_Myeloid_Fig_2-Unnamed_3
Genes (2053): VAMP5, GZMB, CALM1, MFSD1, CXCL16, CERS6, CRTAP, PTMS, PSAP, GBE1, VEGFA, CYB5A, MCOLN1, ATP5MC1, PRMT9, ITM2C, APEX1, IFNGR1, RAB20, RPL34, VKORC1, FCGR1A, PLAU, EGLN3, ARF6, CPNE3, FAM133B, MID1IP1, UBE2R2, RB1, BCL2A1, HAPLN3, SNRNP40, CD302, HMGB2, MAT2A, RHOA, PSMA4, CD109, LDLRAD4, GPR155, P2RY14, SGK1, FKBP5, EMP2, ASGR1, ATP5F1E, DONSON, LRRC59, RUNX3, PARM1, KLHDC8B, LGALS3, IFITM2, STAB1, CIRBP, SLC7A11, SNX3, MGAT1, RGS2, USP1, ZFP36L1, TMED10, ABL2, ATP13A3, LGALS2, LAMP2, GIMAP4, CD47, DBNDD2, JOSD1, TGOLN2, FAU, PDIA4, RPL23A, CD63, UBE2D1, EVI2B, PLEK, SLC11A1, WDFY4, RNF13, ZBED11, ARRDC3, TMEM70, ETV7, WDR33, TAPBPL, CFDP1, CAPZA2, NAAA, CD1B, PLTP, UBE2I, TRABD, RSRP1, UBB, FLNA, SMARCA5, RPL23, BOD1L1, CD33, ADGRE5, NMI, PPP1R2, PCF11, PDCD5, HNRNPU, TRAPPC5, SLAMF8, PPP2R3C, CLDND1, FUCA1, P4HA1, SERPINB1, MS4A6A, RPS3A, PNO1, ADAR, HMGN2, RPL39, NRP1, SCO2, CYBA, KDM2B, XCR1, HACD4, APOC2, TCF25, NFE2L2, ATP6V0D1, RHOQ, HNMT, SLC38A1, COL6A1, GPR153, CHST2, RBCK1, ANXA4, CPM, LMNB1, GPR183, RPS11, TBCB, CSF3R, MCUB, OTOA, IFRD1, HOMER2, ALOX5AP, ACSL5, HEXB, IFNAR2, SNRPE, DDIT4, TSC22D2, HIVEP1, CLK1, SERPINB2, CCNH, CX3CR1, CD14, AFF3, CSRNP1, DYNLL1, RPL29, S100A11, LRG1, TSPO, LAP3, MSR1, HS3ST1, CPVL, RNF144B, CD163, RBM47, PRMT1, PDCL3, LY75, VMP1, NDUFS5, PDIA3, FOXN3, DENND5A, TRAF1, OXR1, CD9, SRSF3, DDX46, PLD3, TMEM123, FYB1, DHRS9, CCND3, RILPL2, TVP23A, ARF1, CLASRP, SNAPC1, UQCRH, IKZF1, CCR1, GAS6, AIM2, CHD1, GPR84, SMARCE1, EMD, PGAM1, MRPL52, LAMP3, SERPING1, YIF1B, GLRX3, TMEM219, CD81, TNFAIP2, IER5, MCRIP2, APPL1, FOXO3, JAML, ADAM19, CYB5B, IRF4, LRRCC1, RPL24, SLC7A7, TMEM167A, GNG7, SNRPD1, GMFG, JUND, MIER1, FTH1, GRAMD1A, ASAP1, TMEM50A, PLAAT4, C1QB, ANKRD44, HLA-DRB5, MYDGF, LIMCH1, N4BP2L2, RPS23, ADAM28, PCLAF, S100A12, IRF1, TOB1, ID2, OPN3, NKG7, CCR7, ANXA6, BACC1, CYP27A1, KHDRBS1, METAP2, BRI3, CHAF1A, IL10, ITGB5, PFKFB3, ARHGDIB, HSD17B11, RPL26, IFT25, MT2A, CD300LF, HMGN3, EPC1, CRIP1, CFP, FIS1, RPL10A, MCM7, NUCKS1, UBE2N, ACAA1, SH3BP5, FDX1, TM4SF19, ITSN1, LY86, VPS37B, CD3D, PDCD6IP, DCTPP1, ITPR2, RGS1, FSCN1, KYNU, PDE4DIP, REL, PIM2, WDR1, PYCARD, PLIN2, MNDA, OSBPL8, SLC3A2, TOMM5, MYO1F, RNF145, PEA15, ECHS1, ARL5A, TIMP2, PLXDC2, SLC25A3, RASGRP2, LGALS1, RETN, DBI, RPL6, NABP1, ATP2B1, GSN, DNAJB6, TLN1, NFKBIZ, VAMP2, ARHGAP5, CALM2, RALY, SP110, UBE2D3, TCEAL9, UBC, RNASE1, POLE4, TNFAIP6, HSP90AA1, ZFP36, ITGB1, KLF10, CTSA, JPT1, PRNP, TYROBP, CTSL, KLRB1, GOLIM4, ACP5, ATF5, SIGLEC1, ATP1B3, PRDX4, CALR, PTAFR, GCSAML, CSRP1, RHOF, WTAP, CYTH4, CHCHD2, PARP1, ZBTB43, SYAP1, BTK, GLUL, TLE4, OASL, CTSH, ETV3, HSP90AB1, C1orf56, NUP210, FNIP2, APOL6, SEPTIN11, DBN1, ACSL3, NPC1, ABI3, MAN1A1, KLF6, UQCC2, TAOK3, TSTD1, PLEC, TMED2, HSPA6, IFI44, SDC4, LPL, TSC22D1, JUN, CCDC88A, PLD4, YY1, PPIA, BLVRA, RBBP6, GLRX, OLR1, APBB1IP, IL4I1, HSP90B1, EIF4E, RPS14, GNLY, MYO9B, CLEC4E, MPP1, RAB13, UPF2, APRT, ZFP36L2, SNX10, ARL4A, GLIPR2, USP3, NUCLEOLIN, CCRL2, NDUFB7, PTGES3, RUBCNL, FPR1, OS9, BCL3, RARRES1, ITGB7, PCNA, MPC2, YME1L1, NAA10, JAK1, COX6C, CARD16, MRAS, USP15, ASMTL, CNRIP1, AIF1L, MGAT4A, DUSP1, FABP4, DHRS7, MT1G, HNRNPK, ELOC, CREB5, RANBP1, CYBB, GIMAP5, VDAC1, TOR3A, TNS3, DPYD, BEX3, OFD1, ARAP1, C1orf162, STAT1, RPL13, USP12, ANAPC16, LTA4H, NUCB1, DSE, PSMA2, STX4, ICAM3, NOP58, PTPN6, C9orf72, RNASE6, MGST1, SNX2, VIM, USP16, IER2, RNPEPL1, VAC14, HSBP1, SMIM29, CAT, IL2RG, MAD2L2, CXCL8, VAPA, NDUFA13, CNPY3, PLXND1, PTPN12, UQCRB, CRYBG1, SELPLG, IL1A, NCOA7, ZNF281, ELOB, ANPEP, SLAMF7, FUZ, IGLON5, GYPC, ATP6AP1, DNTTIP2, CYCS, SCN1B, PPIF, MAP3K20, FNIP1, SOCS3, SPINT2, DRAM2, ENG, S100A6, MAPKAPK3, TCTN3, RSRC2, NME1, GMPPB, BCL6, RXRA, REX1BD, PRXL2A, ENPP1, EIF4A3, ATP6V0B, EIF5, LIMD2, RAB8A, PTPN1, EVI2A, FCER1A, STAT3, APLP2, IL13RA1, EIF3F, SMS, IL6R, RPS27, SFPQ, P2RY10, RABGAP1L, PICALM, COA1, C1orf21, PRPF38B, TCF4, IFIT1, TRA2B, CD72, CCL7, PLGRKT, SAT1, VMO1, GABPB1, AP3S1, SCARB2, PLSCR1, KTN1, GUK1, MXD1, PRKCB, DRAP1, RABGEF1, SLC1A5, NAPA, SPCS3, MAFF, CD84, RPL32, SLC2A5, ASAH1, SLC25A6, ARL2, PHIP, ANKRD12, RAB7B, LCP2, VASP, INHBA, RPL28, MARCO, BHLHE40, RAB5A, FYTTD1, MAPK6, CMPK2, ACOT13, BCLAF1, POLR2E, NDUFS4, UBXN1, MKNK1, TREM2, RPL14, TGM2, SUB1, JUNB, RIPOR2, AHNAK, CST6, NT5C3A, MCL1, EEF1A1, SYNCRIP, NAGK, RPL13A, SAT2, ADISSP, RAB31, PYGL, HCAR2, XBP1, IFIT3, RAB10, GIMAP1, ACP2, MYL12A, C18orf32, ASPH, ELL2, ZFAND2A, ADORA2A, AFF4, PARK7, IVNS1ABP, GAL3ST4, VPS13C, TMBIM4, MDH2, BST1, YBX1, CLEC4A, DUSP2, POLR3K, WLS, LHFPL2, CXCL1, SELENOW, AP2M1, RAB7A, RPL15, UBA52, TMC6, CYSTM1, CORO1A, NAP1L1, NUB1, PNP, SLC39A1, PDLIM1, YWHAH, CNOT7, CLEC7A, STT3B, JMJD1C, SERP1, TNFSF12, ETV5, PLPP3, GEM, SDE2, BTG1, MEF2C, LMNA, FLT3, PLCG2, IRF2BP2, HERC5, NFKBIE, CMIP, PPM1J, MAN2B1, CLEC12A, OTULINL, ATF3, NDUFS8, CBFA2T3, CAPN2, LIMS1, DNAAF1, BCL11A, SLC25A37, HIF1A, CHCHD6, SEMA4A, SPATS2L, RASSF4, VAMP8, OSBPL9, BNIP3, CYB561A3, LCP1, IQGAP1, CST3, SEC62, MT1X, DDX3X, NME4, PGLS, VCAN, ENSA, RBM39, GALNT3, CDC42SE2, ATP6V0A2, CXCL12, RB1CC1, PHLDA1, DNAJC15, SLC20A1, CCDC50, RPS13, LDHB, S100A8, IL18, SNX6, PTGER2, SAMD9, SLC7A8, SELENOS, TRPM4, COX5A, CEBPD, HNRNPA0, CYTIP, TM2D2, NHP2, CSTA, ATP5F1C, PLA2G7, HGF, MGST3, SPARC, S1PR1, IRF8, C1QC, PNRC1, ANKRD28, UCP2, ATP5MC2, C3AR1, TNFRSF1A, SDC2, HSPA8, NOP10, NEDD9, CKS2, SMAP2, TPM4, TAF1D, GTF2E2, ARID1A, PEBP1, ST3GAL5, FGD4, DEK, DDX60L, TPI1, CTSC, USP18, NAA20, CCNG2, FCER1G, ATP6AP2, BCAP31, ACTB, SLTM, FABP5, TSPAN4, SRRM1, DOCK8, RIGI, CASP1, ZFAND5, SLC25A5, UGCG, SERTAD1, PTTG1, SIAH2, BEX4, ZC3HAV1, CELF1, ANXA3, BZW2, PSMA6, MATK, CREBL2, M6PR, BIN1, LAD1, FKBP4, TECR, ZEB1, AHI1, SYNE2, VPS29, RPL10, CST7, MRC1, PPT1, AKR1B1, RPS27L, PTPN2, NR4A1, ATP6V1G1, TMEM120B, ARL8B, RASSF2, ZEB2, HAVCR2, CD4, PRMT2, POLR2G, GUSB, WIPF1, FKBP1B, CLEC5A, SLC15A3, HELLS, WDFY2, SPECC1, ADGRE2, CD1C, FCGR3A, FBXO6, GAA, BNIP3L, MTDH, SERF2, IFIH1, FOS, TCF7L2, CYB5R3, PTGES2, NR4A3, CCDC28B, ME1, ACTR3, EPB41L3, PPP2CA, NCF2, MMP19, SYNGR2, AXL, NINJ1, TMEM176A, BTN2A2, RBM25, RAP2B, EIF1, SHTN1, NDUFB2, HCST, MFSD12, SAMD9L, FNDC3B, ANGPTL4, TNFSF10, GPR146, ILF3, RPS21, SORL1, ADAP2, ZNF106, MTHFD2, PPM1K, MEF2A, ARHGAP26, NLRP3, FGL2, PURB, SRI, ARPC1B, RNF139, ETS2, SF1, EEF1G, ZFHX3, EHD1, STMN1, TPT1, SRSF10, LRPAP1, STOM, CD93, CCL3L3, CREM, MSN, PPP1R14B, CLNK, CBX3, DNASE1L3, SAMHD1, RENBP, AKAP13, ATP6V0E1, S100A10, RAB9A, GNAQ, BTLA, IRAK1, BOLA3, EIF2S3, ELF1, YBX3, APOE, ARL4C, RPS15A, YWHAZ, IRAK3, AKR1A1, IGF1, PLAC8, OAS3, TES, ZNF331, LY96, RPS27A, SPP1, SCD, CCNL1, SDS, OAS2, NFIL3, GABARAPL1, MRPL18, PSMB10, MMP7, SKAP2, CDK2AP1, CD40, RPS5, LYSMD2, SLC40A1, EPSTI1, DAZAP2, TMC8, PILRA, NFKBIA, HNRNPM, NDUFC2, P2RY6, CDA, RALA, COX8A, SEPHS2, CBR1, GHRL, SAMSN1, PDIA6, NPM1, CKLF, HPSE, GATM, RAN, EIF4A2, CAVIN3, SLC38A2, RNF149, TFPI, TCEAL8, PDE4B, MED13L, HDAC9, TAGLN2, MGLL, ATP6V0C, HCK, HMSD, SDHA, HSPA5, JMJD6, CTSK, NAMPT, PARP9, TYMP, BLNK, SP100, CTNNB1, STX7, FAM162A, SERBP1, TGFBI, SPN, AVPI1, PFDN5, TMEM109, IL32, PTP4A2, DSC2, RPL21, CLNS1A, GOLGA4, VDAC2, RHBDF2, ARGLU1, ACSL1, RBM3, CYB5R1, RHEB, SEC14L1, MAP2K6, NECAP2, SLC41A2, ZFYVE16, TMED3, FMNL1, ZNF267, P4HB, CD300E, CYBC1, ABHD12, CCNB1IP1, CSNK1A1, ARID4B, RPL18A, P2RY13, JARID2, PABPN1, DUSP23, ARPC2, ANKRD37, DYSF, MARCKSL1, AP2S1, CD1E, DDX21, CSF1R, RPL8, PSMA7, CFL1, ICAM1, RUFY3, CLTC, ST13, YPEL5, DDIT3, NFKBID, TMEM107, GLIPR1, DUT, FN1, COXFA4L3, TUBB6, REPIN1, GTF2F1, PRDX1, PRDX5, ATP5MC3, GSTK1, VPS35, ERO1A, DENND10, SNRNP25, MITF, RDX, PDLIM7, CBX6, UQCR10, LAMP1, NAF1, ROCK1, RPS6, RPL22, RAB30, RHOG, TSEN54, RANBP2, EIF2AK2, PABPC4, EIF3G, SCAMP2, CA2, UNC119, CEP135, ATP6V1A, TUBA1A, UPK3A, S1PR4, RPS7, MX2, PRDM1, SLC1A3, CLEC9A, EPHX1, NDUFV2, CELF2, BBX, LGALS3BP, CD68, STX11, CEBPB, XAF1, TLR4, EZR, RPS4Y1, CD151, TMCO1, FEZ2, ANXA5, OTUD1, NDEL1, SULF2, ATP5F1A, PARP10, MGST2, FBXW5, SLC7A5, RNF4, ITGAM, C19orf38, RPS8, IL7R, REEP5, DNAJC4, LSM7, MX1, FAIM, FRMD4A, RAB5IF, TPM3, RPL36A, C1GALT1, MAPKAPK2, RPL27A, LRRC25, DNPH1, AOAH, C4orf33, UQCC5, PNRC2, PMP22, GNS, APH1A, FRMD4B, RPSA, CXCR3, MCEMP1, TPM2, CMKLR1, RAB32, PLEKHO1, SDC3, PSMC3, TRMT112, IDO1, KCNJ5, KLF4, N4BP2, TRAFD1, C1QBP, EREG, NRARP, TPMT, POMP, TXNDC17, UBE2F, SAMD4A, GABARAPL2, MZT2A, IDH3A, ADAM17, GPX4, OSM, FBXL5, PRELID1, TMEM59, CD200, EWSR1, KLF2, RAP1A, RBM17, GPBP1, ITSN2, RICTOR, CITED2, PDCD10, HNRNPA1L3, PLBD1, SIGIRR, PTPRCAP, SKIL, TNFSF13, CXCL2, MAP1LC3B, CD59, PIM3, CXCL3, ELOVL5, VAT1, ANKRD11, CHD9, NR1H2, CDKN1A, CYB5D1, SERPINB9, NDUFAB1, ARID5B, OLFML2B, CCNI, C1orf54, TLR10, NCOA4, CD300A, MICOS13, AUP1, MDH1, RND3, RELB, PLAAT3, HIGD2A, C11orf58, MT1E, SNX9, RAB1A, SUSD1, HAX1, DYNC1H1, UBE2J1, ITGAX, CASP4, PSMC6, ZC3H15, SOX4, TMEM45A, OSTF1, RPS3, SCN9A, COXFA4, TRADD, MZT2B, NDRG2, BANK1, CD2, RHOC, UFM1, TIMM13, EIF4G2, TMEM243, SLC16A3, GBP2, DNASE2, BLOC1S6, SARAF, GNA13, PARP14, TDG, SDSL, DAP3, RPL7, SOAT1, NME2, ADA2, FBP1, C6orf62, PCBD1, NBPF19, HNRNPA1, SPRED1, MANF, GAPT, TPP1, SEPTIN6, B4GALT3, POGLUT1, IGSF21, GCH1, NUDT1, LYZ, INSIG1, CLEC10A, CSF2RA, GPR65, TMEM35B, SPCS2, BAG3, PRRC2C, GNG10, QKI, SON, LYN, TFEC, DNAJB1, RPL22L1, TSPAN13, SRSF7, NOTCH2, PARVG, LGALS9, NIPA2, HNRNPUL1, FABP3, CCL17, MAP7D1, SMIM14, IFNAR1, CCDC126, COX5B, PTGS2, TRMT1, TNFRSF21, RNASEK, CD82, RPN2, RAMP1, ACTR2, TNFAIP8, GADD45B, PKIB, TMEM37, LTV1, GCC2, PAPOLA, LSM6, EIF3I, OAS1, GPCPD1, SELENOH, ATP5F1B, ACTN1, TAF7, NDUFB5, CTSS, RAB8B, STRAP, RPL17, TKT, TREM1, ATP6V1B2, PLAUR, MB21D2, SRRM2, GBP5, ARHGAP18, VSIG4, RARA, ABHD2, RAC1, EGR1, YBEY, TIPARP, RPS24, KDM6B, RBMS1, PGK1, MAP3K8, MALT1, IGFLR1, NMRK1, FCN1, PDE7A, RPL19, TSPAN15, APOC1, RPL35A, HERPUD1, RPS29, CAPG, XRN2, CXCL9, ACO2, ADAM10, PPIB, CADM1, TXNDC12, NSMCE1, SEMA3C, NDUFA1, RAB11FIP1, CD300C, BTG2, COX20, RPL5, HES1, AP1B1, PON2, PLCD1, FCGRT, HELZ2, ITM2B, SIRPA, CXCR4, STAT2, STK17B, MPEG1, ANXA7, EIF4B, ENO1, RBM8A, NIBAN2, MT1F, EIF3J, A2M, CAMK2D, RTN4, SLAMF9, HSPB1, BCAT1, SH3BGRL, BSG, LPAR6, HMGB1, DUSP6, DUSP4, PLA2G15, ITGA5, SSH2, RSAD2, FOLR2, BLVRB, RPL3, LRRFIP1, NR1H3, NPL, IL3RA, MCM5, MICOS10, CALHM6, ENPP2, PELI1, RPN1, NRIP3, SEPTIN7, SLC2A3, CSK, TNFRSF1B, MYO1G, CDC37, PTMA, SCPEP1, RNF213, GADD45A, FUS, FCGR2B, MYADM, NUP214, PPP1R12A, DDX17, GM2A, HMGA1, DDX27, SIDT1, ZBTB10, SPCS1, SMIM26, SH3BGRL3, CD164, AHR, AQP9, GPNMB, RBBP7, IFIT2, BCAS2, HMOX1, EGR2, SET, TXNIP, PPHLN1, USP53, PAK1, TNFAIP3, PFN1, CCDC12, NEXN, RHOB, PRKRA, C12orf75, NIBAN1, SLC8A1, TUBA1B, IL1R2, CHMP5, CYP1B1, CPPED1, SMARCA4, EAF1, GNL3, RUNX1, PNISR, HCLS1, MYLIP, PMAIP1, YWHAQ, ATP5MG, RPL30, SELL, MRPL54, CCL22, NXT1, PTX3, PLEKHB2, TAGAP, GIMAP7, CD55, HNRNPA3, TUBA1C, PSMC5, TENT5A, CCL20, PPM1G, C1QA, ACAP2, NAA50, RGCC, USP36, RALB, PHB1, TMSB4X, NDUFV3, COX6A1, ALDH2, MDM4, PDAP1, MAF, ATG3, RPS2, MYCL, BLOC1S1, RASGEF1B, S100B, SNX20, ZDHHC18, WSB2, ARID5A, CREG1, KCNMA1, MIDN, GRN, IFITM3, TNFRSF4, VAMP3, HCAR3, FCGR2A, RPS26, TGIF1, SLCO2B1, RGS18, DNMT1, SOCS2, NUMB, MTSS1, ADAM8, DYNLT1, ATF4, PMM1, SEC61G, FOSB, CD69, S100A9, GNB1, ZNF706, TK1, HSPE1, PNPLA8, BZW1, GASK1B, SRSF5, NUPR1, SLA, CHI3L1, GRINA, SQOR, CD83, CLPTM1, CCL19, EMP1, RGL1, PPP1R15A, CD276, GPX3, ACTG1, EIF3H, ATP6V1F, FOXP1, C3, MYL6, HNRNPDL, N4BP2L1, CIITA, CDK2AP2, THBD, PA2G4, GK, FAM20A, CLEC2B, MCOLN2, SOD1, PPDPF, HCFC1R1, GPBP1L1, BID, FXYD5, FGD2, LGMN, ETF1, ACHE, ME2, AZI2, ARL6IP5, NACA, SLC4A7, CIMAP1B, RAC2, CD38, ANAPC11, SELENOP, TRIB1, TFRC, KIF2A, SMARCA2, CD36, BUD23, GSTP1, HINT1, GBP1, FAM107B, NFKB1, LMBRD1, SLC44A1, BIRC3, SH3KBP1, ITGB2, CAMTA1, ICOSLG, PCBP1, NR3C1, FTL, BRAF, CHD2, LAPTM5, TIMM8B, ABHD5, GINS2, RSL24D1, RPA3, APOBEC3G, PEPD, PHPT1, SIGLEC6, TCIRG1, AREG, B3GNT5, COX19, UQCRQ, CAST, HTRA1, RPLP0, WAS, RNASE2, CHMP1B, IL1B, CHD3, CCL2, TOX4, PLP2, KCNK6, EIF5B, EDF1, CNDP2, MOB1A, PLK3, FILIP1L, ARMCX6, HVCN1, DENND1B, DPP7, CHMP2B, HSPH1, PIN1, ATOX1, CD52, ITGA4, RACK1, VSIR, ABCA1, CNN2, PDXK, VOPP1, SLIRP, CDH1, MRPL12, EBI3, GNG5, COX7C, TIMP1, SSB, IL1RN, CEP350, SEM1, CD48, NET1, MYO1E, PTPRE, PRCP, CD86, NRG1, ARRB2, NUBPL, CCT4, ZNF207, GNA15, ARL5B, SLC39A8, SRGN, CD53, HRH2, MAP2K3, UVRAG, IFI35, IL10RA, RPS19, CORO1C, TBXAS1, G3BP2, GIMAP6, FNBP1, COMT, CD74, HEXA, INPP5K, THAP2, TRABD2A, IDH1, SMIM30, PPP1CC, RBP7, EFHD2, IL16, SESN1, PNPT1, EIF3E, CD1D, S100A4, ABRACL, DYNLRB1, GPIHBP1, HBEGF, PLIN3, THEMIS2, CCT2, ZDHHC7, TRIM22, SELENOK, RGS19, ISG20, CNPPD1, FPR3, RPL9, ZCCHC2, RIT1, RPL11, POLD1, CDV3, LITAF, CD2AP, USO1, CLIC2, ATP5ME, KCTD12, EIF2AK4, NBPF14, TACSTD2, PTPN22, EEF2, PCNP, RPS16, TMEM176B, RGS10, LRP1, SSR1, DMXL2, SIRAL2, RBM23, HOOK3, NFAT5, ENTPD1, CARS2, CLEC2D, DAPP1, PTRHD1, DDX5, TOP1, ROGDI, EHD4, SMPDL3A, FGR, DOK2, CXCL11, TUBB2A, SECTM1, LIMA1, PTGDS, BMP2K, CAP1, PIK3AP1, AGTRAP, TM6SF1, DPYSL2, CD99, RTN3, PECAM1, BST2, TRA2A, ARL6IP1, CLTA, SLC12A9, NRP2, MAP3K13, COX7A2L, CDK6, EVL, RIPK2, BHLHE41, CD44, IARS2, AP1S2, PET100, TMSB10, ACOT7, SRSF6, PPA1, MRPL3, SEC61B, RFTN1, PKM, SDCBP, CALU, TCEAL4, COTL1, NDUFS7, PHF3, BRD4, RNF19B, GBP4, GABARAP, PHYKPL, TNRC6B, TMBIM1, SNX24, SHFL, EAF2, EIF3L, LYRM4, SLC15A4, CSTB, SLC6A6, GPAT3, DYNC1LI1, AGFG1, ANKRD22, CDC42EP3, PTGIR, RASSF5, PPP1R15B, CD274, LAT2, ATP1A1, ANXA2, STK4, POU2F2, CFLAR, MMP9, IDS, GZMA, MIF4GD, CCND1, CCT8, NR4A2, PABPC1, TCN2, MTPN, BASP1, APOL3, RPL27, TLR2, DEGS1, GALM, CH25H, MS4A7, PAG1, SRSF2, PID1, TMBIM6, IFI16, NCF1, ANXA1, HSD3B7, GCHFR, LYST, DSTN, NOP53, TXN, RAP1B, TOMM7, TBC1D4, CSF2RB, ZC3H12A, OAZ1, DAB2, UPP1, STXBP2, ALDOA, CALM3, TTYH3, TMEM147, C5AR1, HOPX, PIK3IP1, SLC43A3, FKBP1A, MARCKS, LARP7, TNS1, EMP3, ATP1B1, TSC22D3, PDK4, C1orf122, TIGAR, NPC2, CRADD, F13A1, FERMT3, FAM89B, LIPA, CARD19, RPS12, NENF, HSPA9, RPL4, ARPC3, GPR157, ALCAM, DBNL, CCL8, IFI30, ARPP19, RAPGEF1, ADM, ARPC1A, CD5, FOSL2, HK2, TMA7, DNAJA1, PPP1CB, SMIM3, COX7B, ARLN, SRP19, CMTM6, SHISA5, APMAP, CTSD, TNFSF14, ITGB1BP1, DNAJB9, B4GALT1, P2RX4, BATF3, CTSZ, IRS2, TIPE2, RNF130, GSTO1, NDRG1, HM13, IDH2, IQGAP2, LAPTM4A, BAZ1A, PER1, CPD, CNP, SPI1, TADA3, RPS4X, PIP4K2A, RAB11B, TMCC3, RNASET2, CYTH1, DLGAP4, ISCU, ITGAE, FASTK, G0S2, CRYL1, PHACTR1, PFDN2, IFITM1, CORO1B, SRGAP2B, WSB1, PHB2, PTGER4, CAPZA1, POLR2L, SPIB, IFI6, JCHAIN, THBS1, ADIRF, GNAS, RPL37, SCP2, HMGN1, MSL3, GPR34, RAB29, EIF6, GAPDH, SDF2L1, TMEM14A, CACYBP, UBE2L6, SRP14, TNFSF13B, ATP5MF, SSR3, EID1, RBPJ, DAD1, GRB2, MAFB, RPS28, SNRPF, NRBP1, UQCR11, DUSP5, TMED9, TNFSF9, GDI2, SPTSSA, PPP1R14A, HNRNPF, HSPD1, CD37, CAPZB, CXCL10, EIF4E2, PPP4R3A, LAMTOR4, ERP29, CDC42SE1, KRTCAP2, ISG15, RASSF3, LPXN, MS4A4A, GCA, IFI44L, TDP2, MMP14
